Paper: PMC3789755 (part 1 of 3)
Source: Rummagene, which extracts columns of genes from supplementary tables. Genes are given as human symbols even where the study used another organism, and not in the table's order.

Column: pone.0075682.s004.xlsx-Sheet1-gene_symbol
Caption: points [iPSCs to NPCs; iPSCs to neurons; NPCs to neurons can be found in **Table S2**]  Differentially expressed genes during transition from iPSCs to NPCs. Genes that significantly changed in expression during transition from iPSCs to NPCs for TIPS4 and TIPS4-C5 in descending order of significance.(XLSX)  Click here for additional data file
Genes (1299): A4GALT, AARS1, AASS, ABCA8, ABCC9, ABHD12B, ABHD14A, ABRACL, ACAP1, ACOXL, ACP5, ACTC1, ADAMTS19, ADAMTS4, ADAMTS8, ADAMTS9, ADCY2, ADGRG2, ADGRG5, ADGRL3, ADM2, ADRA2C, AFF3, AGAP2, AGPAT3, AK4, AKAP1, AKT1, ALG1, ALPK3, ALPL, AMER2, AMIGO3, AMOT, AMPH, AMT, ANGPT1, ANKRD24, ANKRD6, ANO1, ANO9, ANOS1, ANP32B, ANTXR2, ANXA1, AOX1, AP1G2, AP1M2, AP1S2, APBA1, APBA2, APC2, APCDD1, APLP1, APOBEC3B, APOBEC3D, APOE, APPBP2, APRT, ARFGEF3, ARHGAP24, ARHGAP27, ARHGAP29, ARHGAP4, ARHGAP45, ARHGAP8, ARHGEF17, ARHGEF19, ARHGEF25, ARHGEF35, ARHGEF5, ARID5B, ARL2BP, ARNT2, ARTN, ARX, ASAP2, ASIC1, ASPHD1, ASS1, ASXL1, ASXL3, ATIC, ATOH8, ATOSA, ATOSB, ATP1A1, ATP2A3, ATP7A, ATP8A2, ATP9A, ATRNL1, B3GALT1, B3GALT2, B3GNT2, B3GNT7, B4GALNT1, B4GALNT3, B4GALT4, BAALC, BAHCC1, BAIAP2L1, BAIAP2L2, BAIAP3, BARHL2, BBS2, BBS5, BCAM, BCL2, BCL6B, BCL7C, BCORL1, BEND4, BICDL1, BIVM, BMI1, BMP5, BOC, BRINP3, BST2, BTBD9, BTG2, C13orf42, C19orf33, C1GALT1, C1QBP, C1QTNF3, C1QTNF7, C1orf198, C1orf210, C1orf94, C3orf70, C5, C5orf24, C6orf118, C6orf132, C6orf141, CA11, CACNA1A, CACNA1G, CACNB3, CACNG4, CALN1, CAMK2D, CAMKV, CAP2, CAPN12, CAPN2, CARD11, CARMIL1, CARMIL2, CAVIN3, CBLC, CBR1, CBS, CBX4, CBX8, CCDC146, CCDC152, CCDC167, CCDC169, CCDC184, CCDC191, CCDC3, CCDC40, CCDC57, CCDC69, CCDC92, CCKBR, CCL26, CD2AP, CD40, CD55, CD74, CD9, CD99L2, CDC42BPG, CDC42EP4, CDC50B, CDCA7L, CDCP1, CDH1, CDH12, CDH2, CDH3, CDH9, CDK18, CDK19, CDK5R2, CDKN1C, CDKN2D, CDON, CDS1, CEBPZ, CECR2, CELF6, CEP112, CEP19, CERCAM, CERS4, CFAP221, CFAP276, CFAP44, CFL2, CGAS, CGN, CGNL1, CHAC1, CHD3, CHGA, CHL1, CHST4, CHST6, CIDEB, CKMT1A, CKMT1B, CLDN10, CLDN19, CLDN3, CLDN4, CLDN6, CLDN7, CLIP4, CLN6, CLVS1, CNGB1, CNIH2, CNKSR1, CNMD, CNRIP1, CNTFR, CNTN1, CNTN3, CNTN4, CNTN5, COBL, COL2A1, COL4A2, COLGALT2, COMMD3, COMTD1, COQ8A, CORO2A, CORO2B, COX6B2, CPE, CPEB2, CPED1, CPNE2, CPNE7, CPVL, CPZ, CRACR2B, CRAT, CRB3, CRIP2, CRIP3, CRIPTO, CRTC3, CRYBG2, CSMD2, CTH, CTSC, CTSF, CTSV, CTXN1, CUEDC1, CUL7, CUZD1, CXADR, CYB5A, CYB5R2, CYBA, CYP26B1, CYP2S1, CYTH2, CYTH3, DACT3, DAP, DAZL, DBNDD1, DCHS1, DCLK2, DCN, DCTN3, DDAH2, DDHD2, DDX21, DDX25, DENND1C, DENND2A, DENND6B, DGAT2, DHX37, DIAPH2, DIO3, DIRAS2, DLX1, DLX2, DMD, DMKN, DMRT3, DMRTA2, DMTN, DNAH1, DNAI4, DNAJA4, DNMT3B, DOCK10, DOCK7, DOK6, DPEP3, DPP4, DPPA4, DPYSL4, DPYSL5, DSG2, DSP, DUSP16, DUSP23, DUSP4, DUSP5, DUSP8, DYSF, EBF4, ECHDC2, ECHDC3, EDA, EFNB1, EFNB2, EFNB3, EGLN1, EGLN3, EIF4EBP3, ELF3, ELFN1, ELOVL7, EMB, EMILIN3, ENC1, ENOX1, ENPP1, ENPP5, EPB41L3, EPB41L4B, EPCAM, EPCIP, EPHA1, EPHA3, EPHB3, EPHX3, EPS8, EPS8L1, EPS8L2, ERBB2, ERBB3, ERBB4, ERMP1, ERP29, ERVMER34-1, ESCO1, ESPN, ESRP1, ESRP2, ESYT3, EVL, EXOSC5, EZR, F11R, F2RL1, FABP6, FABP7, FADS3, FAM124A, FAM13C, FAM161B, FAM168B, FAM222A, FAM229B, FAM89A, FAM89B, FAT3, FBLN7, FBRS, FBXL17, FBXO2, FBXO27, FBXO41, FERMT1, FGF14, FGF19, FGF9, FGFR2, FGFR4, FGFRL1, FHDC1, FHIP1A, FILIP1L, FKBP7, FLRT1, FLT1, FNDC3A, FOXA3, FOXD3, FOXH1, FOXJ1, FOXK1, FOXO4, FOXP2, FOXP4, FRAT2, FUT2, FXYD1, FXYD5, FYTTD1, FZD1, FZD10, FZD5, FZD7, GABRA5, GABRB3, GABRQ, GAL, GAL3ST1, GALNT14, GALNT16, GALNT17, GALNT3, GAP43, GARIN1B, GARIN5A, GAS1, GCNT1, GCNT2, GDA, GDF3, GDPD2, GFPT2, GFRA1, GGT1, GHDC, GLB1L3, GLDC, GLI1, GLI3, GLS2, GNAZ, GNG11, GNPTAB, GP1BB, GPM6A, GPR143, GPR160, GPR161, GPR176, GPR85, GPRC5B, GPSM1, GPSM2, GPX3, GRB7, GREM2, GRHL2, GRIA2, GRID2, GRIK5, GRM4, GRPR, GRTP1, GSDMD, GSTM2, GSTM3, GSTO2, GTF2IRD2, GTF2IRD2B, GUCY1A1, GUCY1A2, GUCY1B1, GYPC, HAPLN3, HAPLN4, HAS3, HCFC2, HERC5, HES3, HESX1, HEY1, HEY2, HGSNAT, HHAT, HHLA1, HIPK2, HLA-A, HLA-B, HLA-C, HLA-DMA, HLA-DOA, HLA-DQB1, HLA-DRA, HMGA1, HMGA2, HMGCLL1, HMOX1, HOOK1, HOOK2, HOXA2, HOXA3, HOXB3, HOXB7, HP1BP3, HPCAL4, HPDL, HPN, HRH3, HSD11B2, HSF4, HSPA2, HTATIP2, HTR1A, HTR1D, HTR7, HUNK, ICA1, ID2, ID4, IDH2, IDO1, IER5L, IFITM1, IFNLR1, IFT81, IGSF1, IGSF8, IGSF9B, IL17RB, INHBE, INSR, IQCE, IQGAP1, IQSEC2, ITGA6, ITPK1, ITPKB, ITPR2, ITPR3, ITPRID2, JADE1, JADE2, JARID2, JPH1, JPH3, JPH4, JUN, KAT6A, KAZN, KCNAB3, KCNC1, KCNC4, KCND1, KCND2, KCNG3, KCNJ4, KCNK2, KCNK5, KCNK6, KCNN2, KCTD14, KDF1, KDR, KIF1A, KIFAP3, KIFC3, KIRREL3, KITLG, KLF12, KLF3, KLF8, KLHDC8A, KLHDC8B, KLHL22, KLHL4, KLKB1, KLRG2, KREMEN1, KRTCAP3, L1TD1, LAD1, LAMC2, LAMC3, LAPTM4B, LARGE2, LCK, LGI1, LHFPL3, LHFPL4, LHFPL6, LHX2, LHX8, LIMCH1, LIN28A, LINGO1, LITAF, LIX1L, LLGL2, LONRF2, LPAR3, LPCAT1, LPCAT3, LPIN1, LRAT, LRP2, LRRC27, LRRC37A3, LRRC4B, LRRC4C, LRRC7, LRRIQ1, LRRN2, LSAMP, LSR, LTBP4, LTBR, LUM, LY6H, LYN, LYST, M1AP, MAB21L1, MAB21L2, MACC1, MACROH2A1, MACROH2A2, MAD2L2, MAF, MAGED1, MALL, MAML2, MAML3, MAMLD1, MAN2A1, MANBA, MAP1A, MAP1B, MAP2, MAP3K21, MAP7, MAP7D1, MAPK11, MAPK13, MAPK8IP2, MAPRE3, MAPT, MARCHF5, MARCKS, MARVELD2, MARVELD3, MAST4, MATCAP2, MATK, MBNL1, MBNL2, MBP, MDFIC, MDGA1, MDGA2, MDN1, MECOM, MEF2C, MEGF9, MEIS1, MEIS3, MEOX1, METRN, MEX3B, MFGE8, MFHAS1, MGAT3, MGST1, MID1, MID1IP1, MIMS2, MKRN3, MLKL, MLLT3, MLLT6, MLPH, MLXIPL, MMP15, MMP17, MMP24, MMP25, MN1, MOB3A, MOCOS, MRAS, MRGPRF, MROH8, MRPL30, MSRB3, MSX1, MSX2, MT1F, MTA3, MTARC1, MTCL2, MTCL3, MTFP1, MTHFD1, MTHFD2, MTSS1, MTSS2, MUC20, MUC3A, MVB12B, MX2, MXD3, MXD4, MYBBP1A, MYBPC2, MYC, MYH14, MYO16, MYOZ3, MYT1L, N4BP3, NANOG, NAP1L2, NAV3, NBEAL2, NBPF10, NBPF15, NBPF20, NBPF9, NCKAP5, NCOA6, NCR3LG1, NDST4, NEB, NECTIN1, NEDD9, NEK8, NEUROD1, NEUROG2, NEXMIF, NFE2L3, NIBAN1, NIPAL1, NKD1, NLGN4X, NLN, NME3, NMI, NMRK2, NOL4, NOP16, NOP56, NPAS1, NPAS3, NPR1, NPR3, NPTX1, NPTX2, NPY1R, NQO2, NR2F1, NR2F2, NR4A2, NR6A1, NRG1, NRGN, NRIP1, NRN1, NRXN2, NSG2, NTN4, NTNG1, NTRK2, OAF, OCLN, ODC1, ODF2, OLFML3, OSBPL10, OTX1, PABPC1, PACSIN1, PAG1, PAH, PAIP2B, PAK6, PALM, PALM3, PALMD, PAPLN, PAQR5, PARD3B, PARP16, PATJ, PAWR, PBK, PCDH1, PCDH17, PCDH19, PCDH9, PCDHGB6, PCDHGC3, PCDHGC4, PCED1A, PCK2, PCOLCE2, PDCD2L, PDE10A, PDE4B, PDE4D, PDGFA, PDLIM1, PDZRN4, PEG10, PERP, PFKP, PGAM1, PHACTR3, PHC1, PHC2, PHETA2, PHF2, PHYHIPL, PIK3CD, PIK3R1, PIK3R2, PIM2, PKDCC, PKNOX2, PKP2, PLA2G4C, PLAAT3, PLAAT5, PLAGL1, PLAU, PLBD1, PLCL1, PLCL2, PLCXD1, PLEKHG1, PLEKHG6, PLEKHH1, PLP1, PLPP1, PLPP2, PLPPR1, PLS1, PLXNA4, PLXNC1, PMAIP1, PMEL, PNPLA6, PODXL, POLR1G, POLR3G, POLR3GL, POU3F3, POU5F1, POU5F1B, PPFIA2, PPL, PPM1H, PPM1J, PPM1N, PPP1R14C, PPP1R1B, PPP2R2C, PPP2R5B, PRDM14, PRDM8, PRDX1, PRICKLE3, PRKCB, PRKCD, PRKCE, PRKN, PRODH, PRR14, PRR16, PRR3, PRRX1, PRSS16, PRSS8, PSD2, PSMB8, PTGR3, PTPN6, PTPRM, PTPRO, PTX3, PUS1, PYCARD, PYGM, PYGO1, QSOX1, RAB11FIP4, RAB17, RAB25, RAB31, RAB32, RAB36, RAB3B, RAB9B, RABGAP1L, RABL2A, RAI1, RALGDS, RAP1GAP2, RARRES2, RASGEF1A, RASGRP2, RASIP1, RBFOX3, RBM46, RBMS3, RBPMS, RBPMS2, RCAN3, REEP1, RELN, RESF1, RET, RFTN2, RFX2, RGCC, RGL1, RGL3, RGS12, RGS4, RGS8, RHBDF2, RHOBTB1, RHOBTB2, RHOBTB3, RIMBP2, RIMS4, RIN2, RINL, RIPOR1, RNF125, RNF144A, RNF150, RNF152, ROR1, RPL13A, RPL17, RPL22L1, RPP25, RSPO2, RSPO3, RSPO4, RTL5, RTL8B, RTN1, RTN4RL1, RUSC2, RYR1, S100A10, S100A16, S1PR1, S1PR3, SACK1G, SACK1H, SALL1, SALL3, SALL4, SAMD14, SAMD5, SAMHD1, SARM1, SCD5, SCG3, SCG5, SCMH1, SCML1, SCN3B, SCN4A, SCN5A, SCNN1A, SCUBE3, SDC3, SDC4, SDR42E1, SEC31B, SEL1L3, SELENOV, SEMA3C, SEMA4A, SEMA6A, SEMG1, SEPHS1, SEPTIN11, SEPTIN5, SEPTIN6, SERINC5, SERTAD4, SETBP1, SETD6, SETD7, SEZ6, SEZ6L, SEZ6L2, SFRP1, SH2B3, SH2D3A, SHANK1, SHANK2, SHC2, SHC3, SHISA7, SHISA9, SHROOM3, SIPA1L2, SIRT2, SIT1, SLC12A8, SLC13A3, SLC15A3, SLC16A1, SLC16A14, SLC16A5, SLC17A9, SLC1A4, SLC1A5, SLC27A2, SLC27A3, SLC27A6, SLC29A1, SLC29A3, SLC29A4, SLC2A14, SLC2A3, SLC30A3, SLC30A4, SLC35F2, SLC37A1, SLC38A4, SLC38A5, SLC39A1, SLC39A14, SLC39A8, SLC3A2, SLC43A1, SLC44A1, SLC4A11, SLC6A6, SLC75A1, SLC7A1, SLC7A2, SLC7A3, SLC7A5, SLC7A8, SLC8A1, SLCO1A2, SLCO4A1, SLCO4C1, SLIT2, SLIT3, SLITRK5, SMAD3, SMAD9, SMAGP, SMAP2, SMARCD3, SMPD1, SMPDL3B, SMYD2, SNAI2, SNAP25, SNAP91, SNRPN, SNTG2, SOBP, SOD3, SOHLH2, SORCS3, SORL1, SOS2, SOX1, SOX15, SOX5, SOX6, SOX9, SPA17, SPACA9, SPEF2, SPIB, SPINT1, SPINT2, SPMIP5, SPRED2, SPTSSB, SRGAP1, SRR, ST14, ST3GAL3, ST6GAL1, ST6GALNAC5, ST8SIA2, STC1, STC2, STEAP2, STEAP3, STK40, STMN4, STOM, STX12, STX3, STXBP2, SUN2, SUSD4, SV2C, SYN3, SYNE1, SYNE4, SYT11, SYT3, SYT5, SYT6, SYT7, SYTL1, SYTL2, TAC3, TAF1D, TAF4B, TAFA4, TALDO1, TANC2, TAP1, TAP2, TARS1, TBC1D12, TBC1D8, TBC1D9, TC2N, TEK, TEKT2, TENM2, TENM4, TENT5B, TERF1, TERT, TESMIN, TET1, TET2, THBS2, THBS3, THBS4, THEMIS2, THRB, THY1, TJP2, TJP3, TLCD1, TMC6, TMEM106C, TMEM125, TMEM132B, TMEM37, TMEM54, TMEM8B, TMEM92, TMPRSS2, TNFRSF10A, TNFRSF11A, TNFRSF8, TNFSF11, TNK1, TNNI3, TNNT1, TNNT2, TNRC18, TOM1L2, TOP1MT, TPBG, TPCN1, TPD52, TPST2, TRABD2A, TRAF3, TRH, TRIB1, TRIM14, TRIM22, TRIM54, TRIM6, TRIM69, TRIM71, TRIML2, TRMT9B, TRPS1, TSHZ1, TSHZ2, TSPAN18, TSPAN33, TSTD1, TTC28, TTC3, TTC9B, TTLL1, TTLL11, TUBA4A, TWIST1, TXLNG, TYRO3, UGP2, UGT3A2, UGT8, ULK2, UNC13A, UNC5A, UNC5B, UNC5C, UNC5D, UNC80, UPK3B, USO1, USP44, USP9X, VAMP8, VASH1, VEGFC, VEGFD, VIL1, VIM, VIPR1, VPS9D1, VRTN, VSIG10, VSNL1, VWDE, WFDC2, WIPF1, WIPF3, WLS, WNT5B, WNT8B, XPA, YAF2, YBX2, YBX3, ZBED6, ZBTB20, ZBTB3, ZBTB7B, ZC3HAV1, ZDHHC12, ZDHHC22, ZDHHC23, ZEB1, ZFHX3, ZFHX4, ZFP42, ZFPM2, ZHX1, ZHX3, ZIC1, ZIC4, ZMIZ1, ZNF208, ZNF25, ZNF267, ZNF296, ZNF331, ZNF362, ZNF428, ZNF436, ZNF467, ZNF503, ZNF516, ZNF518B, ZNF521, ZNF525, ZNF536, ZNF544, ZNF560, ZNF580, ZNF584, ZNF587B, ZNF589, ZNF624, ZNF649, ZNF703, ZNF704, ZNF728, ZNF732, ZNF804A, ZNF850, ZNF860, ZNF862, ZNF883, ZNF90, ZNRF2, ZSCAN10, ZSWIM6

Column: pone.0075682.s010.xlsx-Sheet1-Unnamed_1
Caption: TBR1, MYT1L, and FOXP2. The fold change differences were consistent with the RNA-seq findings (**Table S8**)  Validation by quantitative real time PCR. qPCR validation for 8 genes showing fold changes for qPCR and RNA-seq for TIPS4. qPCR carried out 3–5 times, each time point in triplicate.(XLSX)  Click here for additional data file
Genes (6): ASCL1, EMX2, FOXP2, MYT1L, OTX2, TBR1

Column: pone.0075682.s005.xlsx-Sheet1-gene_symbol
Caption: to NPCs; iPSCs to neurons; NPCs to neurons can be found in Table S2, **Table S3**  Differentially expressed genes during transition from iPSCs to neurons. Genes that significantly changed in expression during transition from iPSCs to neurons for TIPS4 and TIPS4-C5 in descending order of significance.(XLSX)  Click here for additional data file
Genes (2406): A4GALT, AAK1, AASS, ABCA2, ABCA3, ABCA8, ABCC9, ABCE1, ABHD12B, ABHD14A, ABHD6, ABLIM2, ABR, ABRACL, ACAA2, ACAP1, ACAP3, ACKR1, ACKR3, ACOXL, ACP5, ACSL1, ACSM3, ACTC1, ACTL6B, ACY1, ADAMTS18, ADAMTS19, ADAMTS8, ADAMTS9, ADCY2, ADCYAP1, ADGRB1, ADGRB2, ADGRB3, ADGRG2, ADGRG5, ADGRL3, ADM, ADSL, ADSS2, AEN, AFAP1, AFF2, AFF3, AFF4, AGAP2, AGPAT3, AGPAT5, AGTRAP, AHCY, AHDC1, AIF1L, AIMP2, AK1, AK4, AKAP1, AKAP6, AKT3, ALDH16A1, ALDH1B1, ALG1, ALG3, ALG6, ALG8, ALPK3, ALPL, ALYREF, AMD1, AMER2, AMMECR1, AMOT, AMPD3, AMPH, ANAPC1, ANGPT1, ANKRD24, ANKRD29, ANKRD36, ANKRD36C, ANKRD44, ANKRD6, ANLN, ANO1, ANO9, AP1M1, AP1M2, AP1S2, AP3B2, APBA1, APBA2, APBB1, APC2, APCDD1, APLP1, APOBEC3B, APOBEC3C, APOBEC3D, APOC1, APOE, APPBP2, APRT, ARB2A, ARFGAP3, ARHGAP11A, ARHGAP24, ARHGAP27, ARHGAP29, ARHGAP4, ARHGAP45, ARHGAP8, ARHGDIG, ARHGEF10, ARHGEF12, ARHGEF16, ARHGEF17, ARHGEF19, ARHGEF25, ARHGEF3, ARHGEF35, ARHGEF5, ARID3A, ARID3B, ARID5B, ARL10, ARL2, ARL2BP, ARL4C, ARMC6, ARMCX3, ARMH1, ARNT2, ARPC1B, ARPP21, ARRDC3, ARRDC4, ARSD, ARTN, ARX, ASAP2, ASB8, ASF1B, ASGR1, ASIC1, ASIC3, ASTN1, ASXL1, ASXL3, ATAD3B, ATAT1, ATF7IP2, ATIC, ATN1, ATOH8, ATOSA, ATOSB, ATP1A1, ATP2A3, ATP2B2, ATP6V0E2, ATP7A, ATP9A, ATRNL1, ATXN1, AUNIP, AURKA, AURKB, B3GALT2, B3GNT2, B3GNT7, B4GALNT1, B4GALNT3, BAALC, BACE1, BACH2, BAHCC1, BAIAP2L1, BAIAP3, BARHL2, BASP1, BAX, BBOF1, BBS2, BBS5, BCAT1, BCKDHB, BCL2, BCL2L12, BCL6B, BCORL1, BEND3, BEND4, BEND7, BIRC5, BIVM, BLCAP, BLM, BMERB1, BMI1, BMP5, BMPR2, BOC, BOLA2B, BRCA2, BRINP3, BRIP1, BRIX1, BRSK1, BRSK2, BSN, BST2, BTBD9, BTG2, BUB1, BUB1B, C11orf87, C13orf42, C18orf54, C19orf33, C1GALT1, C1QBP, C1QTNF3, C1QTNF7, C1orf210, C1orf94, C22orf42, C2CD2L, C2orf80, C3orf62, C3orf70, C5, C5orf24, C5orf34, C6orf118, C6orf132, C6orf141, CA10, CAB39L, CABLES1, CABP7, CACNA1G, CACNB3, CACNG4, CAD, CADM1, CADM2, CADM3, CADM4, CADPS, CALCOCO1, CALY, CAMK1D, CAMK1G, CAMK2B, CAMK2D, CAMK4, CAMKMT, CAMTA1, CAMTA2, CAP2, CAPN2, CARD10, CARD11, CARMIL1, CARMIL2, CARNMT1, CASKIN1, CATSPERG, CAVIN3, CBFA2T2, CBFA2T3, CBLC, CBLN2, CBR1, CBS, CBX4, CBX8, CCDC146, CCDC150, CCDC152, CCDC169, CCDC18, CCDC184, CCDC191, CCDC3, CCDC30, CCDC40, CCDC50, CCDC57, CCDC69, CCDC86, CCDC92, CCDC93, CCKBR, CCL26, CCNA2, CCNB1, CCNB1IP1, CCNB2, CCNC, CCNE1, CCNF, CCNG1, CCNG2, CCNJL, CCSAP, CCSER2, CCT5, CD2AP, CD4, CD40, CD55, CD74, CD9, CD99L2, CDC123, CDC14B, CDC20, CDC25A, CDC25C, CDC42BPG, CDC42EP4, CDC45, CDC50B, CDC6, CDCA2, CDCA4, CDCA5, CDCA7, CDCA7L, CDCP1, CDH1, CDH10, CDH12, CDH18, CDH2, CDH3, CDK17, CDK18, CDK19, CDK20, CDK5R1, CDK5R2, CDKN1C, CDKN2D, CDON, CDS1, CDT1, CDYL, CEBPZ, CECR2, CELF2, CELF3, CELF4, CELF5, CELF6, CEND1, CENPE, CENPH, CENPI, CENPK, CENPM, CENPN, CENPQ, CENPU, CENPW, CEP112, CEP19, CERCAM, CES4A, CFAP221, CFAP276, CFAP43, CFAP44, CFAP95, CFL2, CGAS, CGN, CGNL1, CHAF1A, CHAF1B, CHD3, CHD9, CHDH, CHEK1, CHEK2, CHGB, CHL1, CHML, CHN2, CHODL, CHRD, CHRDL1, CHRM2, CHST1, CHST3, CHST4, CHST6, CHST9, CHTF18, CHURC1-FNTB, CIDEB, CIMAP1B, CIP2A, CKMT1B, CKS1B, CKS2, CLDN10, CLDN3, CLDN4, CLDN5, CLDN6, CLDN7, CLEC16A, CLIP3, CLIP4, CLK1, CLK4, CLN6, CLSPN, CLSTN3, CLVS1, CNDP2, CNGB1, CNIH2, CNKSR1, CNMD, CNPY2, CNR1, CNRIP1, CNTFR, CNTN3, CNTN4, CNTN5, CNTNAP1, COA4, COA7, COBL, COL2A1, COL9A1, COLGALT2, COMMD3, COQ8A, CORO2A, CORO2B, COX5A, COX7C, CPE, CPEB2, CPED1, CPLANE1, CPLX2, CPNE2, CPNE7, CPVL, CRACD, CRAT, CRB1, CRB3, CRIP2, CRIP3, CRIPTO, CRMP1, CRTC1, CRTC3, CRYBG2, CRYL1, CSAD, CSDC2, CSE1L, CSGALNACT2, CSRNP3, CST3, CSTPP1, CTIF, CTNNAL1, CTSC, CTSV, CTSZ, CTXN1, CUEDC1, CUL7, CUL9, CUX2, CUZD1, CXCL5, CYB5A, CYB5R2, CYBA, CYCS, CYFIP2, CYP26B1, CYP2E1, CYP2S1, CYTH1, CYTH2, CYYR1, DAAM1, DACT3, DARS2, DAZAP1, DAZAP2, DAZL, DBF4, DBI, DBNDD2, DBNL, DCAF13, DCAF5, DCAF7, DCC, DCHS1, DCLK2, DCN, DCP2, DCPH1, DCT, DCTN3, DCUN1D5, DCX, DDAH2, DDB2, DDC, DDHD2, DDIAS, DDT, DDX11, DDX21, DDX54, DEK, DENND1C, DENND2A, DENND5B, DENND6B, DEPDC1, DEPDC1B, DERL3, DESI2, DGCR6, DHCR24, DHX33, DHX37, DIAPH1, DIAPH2, DIAPH3, DIO3, DIP2C, DIRAS1, DIRAS2, DISP2, DKC1, DKK3, DLG4, DLGAP4, DLGAP5, DLK1, DLX1, DLX2, DMC1, DMD, DMKN, DMPK, DMRT3, DMRTA2, DMRTC1, DMTN, DMWD, DMXL2, DNA2, DNAAF9, DNAH1, DNAI4, DNAJA4, DNAJB2, DNAJC12, DNAJC2, DNAJC6, DNALI1, DNM1, DNM3, DNMT3B, DOC2B, DOCK10, DOCK7, DOK5, DOK6, DOP1B, DPEP3, DPF3, DPH2, DPP10, DPP4, DPPA4, DPYD, DPYSL4, DPYSL5, DRC1, DRC3, DRD2, DSC2, DSCC1, DSG2, DSP, DTL, DTX1, DUS3L, DUSP1, DUSP10, DUSP18, DUSP23, DUSP4, DUSP5, DUSP8, DUT, DYRK1B, DYSF, E2F7, E2F8, EARS2, EBF2, EBF3, EBF4, EBPL, ECHDC3, EDA, EDARADD, EEF1A2, EEF1E1, EEF2KMT, EFCAB12, EFCAB7, EFHC1, EFNA3, EFNB1, EFNB2, EFNB3, EFR3B, EGLN1, EGLN3, EHD4, EIF2S3, EIF2S3B, EIF3B, EIF4EBP1, EIF5A, EIF5AL1, ELAC2, ELAPOR1, ELAVL3, ELF3, ELFN1, ELMO1, ELOVL6, EMB, ENC1, ENO1, ENOX1, ENPP1, ENPP5, EPB41L1, EPB41L3, EPCAM, EPCIP, EPHA1, EPHA3, EPHA5, EPHB3, EPHX3, EPM2AIP1, EPS8, EPS8L2, ERBB2, ERBB3, ERBB4, ERCC6L, ERMP1, ERP29, ERVMER34-1, ESCO2, ESF1, ESPL1, ESRP1, ESRP2, ESYT1, ESYT3, ETF1, ETV4, EVI5L, EVL, EXO1, EXOSC2, EXOSC5, EZR, F11R, F2RL1, FABP5, FADS3, FAIM2, FAM110B, FAM111B, FAM124A, FAM131A, FAM13C, FAM161B, FAM168A, FAM171B, FAM174B, FAM219A, FAM222A, FAM227A, FAM228B, FAM229B, FAM89A, FAM89B, FANCA, FANCB, FANCD2, FANCI, FASTKD4, FAT3, FBL, FBRS, FBXL17, FBXL2, FBXO2, FCHSD2, FEN1, FER, FERMT1, FGF14, FGF19, FGF9, FGFR4, FGFRL1, FHDC1, FHIP1A, FHL1, FHOD1, FIBCD1, FILIP1L, FIRRM, FKBP4, FKBP5, FKBP7, FKBP9, FLAD1, FLRT1, FLT1, FLT4, FLYWCH1, FNDC3A, FOSL1, FOXA3, FOXH1, FOXJ1, FOXK1, FOXM1, FOXO1, FOXP2, FOXP4, FRAT2, FREM2, FRMD3, FRMD4A, FRMD4B, FRRS1L, FRS3, FST, FSTL5, FUCA2, FXYD5, FXYD6, FYN, FYTTD1, FZD1, FZD10, FZD5, FZD7, G3BP1, GAB2, GABBR2, GABRA2, GABRA5, GABRG2, GAL, GAL3ST4, GALNT12, GALNT16, GALNT3, GALNT7, GAP43, GARIN1B, GART, GAS1, GCDH, GCNT1, GDA, GDF1, GDF10, GDF3, GDI1, GDPD2, GDPD5, GEN1, GFPT2, GFRA1, GFRA2, GGCT, GGT1, GINS1, GINS2, GINS4, GJA1, GLB1L3, GLDC, GLI1, GLI3, GLMP, GLYATL1, GMNN, GNAO1, GNAZ, GNG11, GNG2, GNL3, GNL3L, GNPNAT1, GOLGA7B, GOLGA8A, GOLGA8B, GP1BB, GPATCH4, GPD2, GPM6A, GPR143, GPR153, GPR155, GPR160, GPR162, GPR173, GPR176, GPR85, GPRASP1, GPRASP2, GPRC5B, GPSM1, GPSM3, GPX3, GRB7, GREM2, GRHL2, GRIA1, GRIA2, GRIA3, GRIK1, GRK4, GRK5, GRM2, GRM3, GRM4, GRPR, GRTP1, GRWD1, GSDMD, GSTA4, GSTM2, GSTM3, GSTO2, GSTP1, GTF2IRD2, GTF2IRD2B, GUCY1A1, GUCY1A2, GUCY1B1, GULP1, GYG2, H2AZ1, H2BC9, HACD1, HACL1, HAPLN3, HAS3, HASPIN, HCFC2, HCN3, HDAC6, HEATR1, HECA, HECTD4, HECW1, HELLS, HERC1, HERC3, HERC5, HES3, HES4, HESX1, HEY1, HGSNAT, HHAT, HHLA1, HID1, HIP1R, HIPK2, HJURP, HLA-A, HLA-C, HLA-DOA, HLA-DPA1, HLA-DPB1, HLA-DQB1, HLA-DRA, HMGA1, HMGA2, HMGCLL1, HMGN5, HMMR, HMOX1, HNRNPAB, HNRNPF, HNRNPM, HOOK1, HOOK2, HOXA2, HOXA3, HOXB2, HOXB3, HOXB6, HOXB7, HOXB9, HPCAL1, HPCAL4, HPDL, HPN, HPRT1, HPS3, HROB, HSD11B1L, HSD11B2, HSF4, HSP90AB1, HSPA12A, HSPA2, HSPA4, HSPA9, HSPD1, HTATIP2, HTR1A, HTR1D, HTR7, HUNK, HYOU1, IARS1, ICMT, ID4, IDO1, IDS, IER2, IER5L, IFI44, IFI44L, IFIT5, IFRD2, IFT81, IGF2BP1, IGF2BP3, IKBKE, IL11RA, IL17RB, IL4R, IMP3, IMPA2, INAFM1, INAVA, ING4, INHBE, IPO11, IPO4, IPO5, IQCE, IQCN, IQGAP1, IQGAP2, IQSEC1, ISLR2, ITGA6, ITGB5, ITGB8, ITPK1, ITPKB, ITPR3, ITPRID2, ITPRIPL1, JADE1, JADE2, JAK1, JAK2, JARID2, JHY, JPH1, JUN, JUND, KALRN, KANK1, KAT6A, KAT6B, KATNAL1, KAZN, KCNAB3, KCNB1, KCNC1, KCND3, KCNG3, KCNH7, KCNIP4, KCNK12, KCNK2, KCNK5, KCNK6, KCNN2, KCNQ3, KCNS3, KCTD12, KCTD14, KCTD21, KCTD7, KDF1, KDM2B, KDM3A, KDM6B, KIAA0513, KIDINS220, KIF11, KIF14, KIF18B, KIF20A, KIF20B, KIF21B, KIF22, KIF23, KIF26B, KIF3A, KIF5C, KIFAP3, KIFC1, KIFC2, KIFC3, KIRREL3, KLC1, KLF12, KLF6, KLF7, KLHDC10, KLHDC8A, KLHL22, KLHL9, KLKB1, KLRG2, KMT2C, KMT2E, KNOP1, KNTC1, KREMEN1, KRT19, KRT7, KRT8, KRTAP5-1, KRTCAP3, L1TD1, L2HGDH, LAD1, LAMC2, LAMC3, LAPTM4B, LARGE2, LARS1, LARS2, LBH, LCA5, LCK, LDHA, LDHB, LGR4, LHFPL3, LHFPL6, LHX2, LIG1, LIG4, LIMCH1, LIN28A, LIN28B, LIN37, LITAF, LIX1L, LLGL2, LMF1, LMTK1, LMTK3, LMX1A, LONRF2, LPAR3, LPCAT1, LPCAT3, LPGAT1, LPIN1, LRAT, LRATD1, LRCH2, LRP12, LRP1B, LRP2, LRR1, LRRC10B, LRRC24, LRRC27, LRRC3, LRRC37A3, LRRC4B, LRRC4C, LRRC61, LRRC7, LRRC8A, LRRIQ1, LRRN2, LRRTM2, LSAMP, LSM3, LSM4, LSR, LTBP4, LTBR, LTV1, LUM, LY6G5C, LY6H, LYAR, LYN, LYPLA1, LYST, LZTS1, M1AP, M6PR, MAB21L1, MAB21L2, MACC1, MACROD2, MACROH2A2, MAD2L2, MAF, MAFB, MAGED1, MAGEH1, MAGEL2, MAK16, MALL, MAML2, MAML3, MAMLD1, MAN2A1, MAN2A2, MAP1A, MAP1B, MAP1LC3A, MAP2, MAP3K10, MAP3K21, MAP6, MAP7, MAP7D1, MAP7D3, MAPK11, MAPK8IP2, MAPK8IP3, MAPKBP1, MAPRE3, MAPT, MARCHF4, MARCHF5, MARCHF9, MARCKS, MARVELD2, MARVELD3, MAST1, MAST4, MASTL, MATCAP1, MATCAP2, MATK, MBD5, MBNL1, MBNL2, MBOAT1, MBOAT2, MC1R, MCCC2, MCF2L, MCM10, MCM3, MCM4, MCM5, MDGA1, MDGA2, MDN1, MECOM, MECP2, MEF2C, MEGF9, MEIOC, MEIS1, MEIS2, MEIS3, MELK, MEOX1, METAP1, METRN, METTL1, METTL8, MEX3B, MFGE8, MFHAS1, MGAT3, MGAT4A, MGME1, MGST1, MICB, MID1, MID1IP1, MIMS2, MIS18A, MIS18BP1, MIX23, MKRN3, MLC1, MLEC, MLKL, MLLT11, MLLT3, MLLT6, MLPH, MLXIPL, MMP25, MMS22L, MN1, MOAP1, MOB3A, MOK, MORC4, MPP3, MRAS, MREG, MROH8, MRPL11, MRPL15, MRPL16, MRPL3, MRPL30, MRPL37, MRPL51, MRPS12, MRPS15, MRPS34, MRPS9, MRTO4, MSH2, MSH6, MSRB3, MSX1, MSX2, MT1G, MTA3, MTAP, MTARC1, MTCL2, MTCL3, MTFP1, MTFR1L, MTFR2, MTHFD1, MTHFD1L, MTHFD2, MTHFS, MTIF2, MTMR3, MTMR6, MTSS1, MTSS2, MTURN, MTUS1, MUC12, MUC20, MUC3A, MVB12B, MX2, MXD1, MXD4, MYBBP1A, MYBL2, MYBPC2, MYC, MYCBP, MYCBP2, MYH14, MYO16, MYO19, MYO1E, MYO5A, MYO5C, MYORG, MYOZ3, MYT1L, N4BP3, NAA15, NAA50, NACAD, NACC1, NANOG, NAP1L5, NASP, NAT10, NAT16, NAV3, NBEA, NBEAL2, NBPF15, NBPF20, NBPF9, NCALD, NCAM1, NCAPG2, NCAPH, NCKAP5, NCLN, NCOA1, NCOA6, NCR3LG1, NDC1, NDC80, NDN, NDNF, NDRG1, NDRG4, NDST3, NDST4, NDUFB9, NEDD9, NEGR1, NEK7, NEK8, NEMP1, NEURL1, NEUROD1, NEUROD6, NEUROG2, NEXMIF, NFASC, NFE2L3, NGFR, NHERF1, NHS, NHSL1, NIBAN1, NIFK, NIP7, NIPA1, NIPAL1, NKD1, NLGN4X, NLN, NLRP1, NME1-NME2, NMI, NMRK2, NOL11, NOL4, NOL4L, NOLC1, NOP10, NOP16, NOP56, NOP58, NOPCHAP1, NPAS1, NPAS3, NPDC1, NPM1, NPM3, NPR1, NPR3, NQO2, NR2F1, NR2F2, NR2F6, NR4A2, NR4A3, NR6A1, NRBP2, NRG1, NRIP1, NRN1, NRP1, NRSN2, NRXN2, NRXN3, NSG2, NSUN2, NT5DC1, NTHL1, NTN4, NTNG1, NTRK2, NTRK3, NUCLEOLIN, NUDT1, NUDT15, NUMBL, NUP107, NUP155, NUP205, NUP210, NUP35, NUP37, NUP54, NUTM2D, NXPH4, NYAP1, OAF, OCLN, ODF2, OIP5, OLFM3, OLFML3, OPCML, OPHN1, OPRL1, OPTN, ORAI1, ORAI2, ORC1, ORC3, ORC6, OSBPL10, OSBPL5, OSCP1, PABPC1, PABPC3, PACRG, PACS1, PACS2, PAG1, PAH, PAICS, PAK1IP1, PAK3, PAK5, PALD1, PALM, PALM3, PALMD, PAM, PAPLN, PAQR5, PARD3B, PARP1, PARP12, PARP14, PARP6, PARPBP, PAWR, PCBP4, PCDH1, PCDH17, PCDH19, PCDH9, PCDHA2, PCDHA4, PCDHGA11, PCDHGB6, PCDHGC3, PCDHGC4, PCED1A, PCK2, PCLAF, PCLO, PCOLCE2, PCSK1N, PCSK2, PDCD11, PDE10A, PDE1C, PDE3A, PDE4B, PDE4D, PDE4DIP, PDGFA, PDIA2, PDIA4, PDIA6, PDIK1L, PDLIM1, PDPN, PDZRN4, PEA15, PEG10, PERP, PFAS, PFN1, PGAM1, PGAM5, PGAP2, PHACTR1, PHACTR2, PHACTR3, PHB1, PHC1, PHC2, PHETA2, PHF2, PHGDH, PHLDA2, PHYHIPL, PIANP, PIEZO2, PIF1, PIGW, PIK3R1, PIK3R2, PIK3R3, PIK3R4, PIM1, PIM2, PINK1, PINX1, PIPOX, PITPNM1, PJA2, PKD1, PKDCC, PKIA, PKMYT1, PKNOX2, PLA2G3, PLAAT3, PLAAT5, PLAGL1, PLAU, PLBD1, PLCB1, PLCB2, PLCB3, PLCG2, PLCL1, PLCXD1, PLCXD2, PLEKHG1, PLEKHG6, PLEKHH1, PLK1, PLK4, PLPP1, PLPP2, PLPPR1, PLPPR2, PLS1, PLSCR1, PLXNA2, PLXNA3, PLXNA4, PLXNC1, PMAIP1, PMEL, PNMA2, PNO1, PNP, PNPLA6, POC1A, PODXL, POLA1, POLA2, POLD1, POLE, POLE2, POLQ, POLR1B, POLR1G, POLR3G, POLR3GL, POLR3K, POP7, POU3F3, POU5F1, POU5F1B, POU6F1, PPAN, PPAT, PPFIA2, PPIL6, PPL, PPM1H, PPM1J, PPM1N, PPP1R14C, PPP1R15A, PPP1R18, PPP1R3E, PPP2R5A, PPP2R5B, PPP3CC, PPRC1, PPT1, PRAF2, PRDM14, PRDM2, PRDM5, PRDM8, PRDX1, PRDX4, PRDX6, PRELID1, PRICKLE3, PRICKLE4, PRIM1, PRKAR1A, PRKCD, PRKCE, PRKN, PRMT2, PRODH, PRPS2, PRR13, PRR14, PRR15, PRR16, PRRT1, PRRX1, PRSS16, PRSS8, PSAT1, PSD, PSD2, PSIP1, PSMA2, PSMB8, PSMG1, PTBP1, PTGR3, PTPN6, PTPRD, PTPRM, PTPRN, PTPRN2, PTPRO, PTRH2, PTTG1, PUM3, PUS1, PUS7, PWP2, PWWP2A, PXK, PYCARD, PYGL, PYGM, PYGO1, PYM1, QNG1, QTRT2, RAB17, RAB22A, RAB25, RAB30, RAB34, RAB36, RAB3A, RAB40B, RAB6A, RAB6B, RAB9B, RABGAP1L, RABL2A, RAD51, RAD51AP1, RAD54B, RAD54L, RADIL, RAI1, RALGDS, RALGPS1, RALYL, RAN, RANBP1, RARA, RARRES2, RASA4, RASA4B, RASGEF1A, RASGRP2, RASIP1, RBFOX2, RBM38, RBM46, RBM5, RBMS3, RBPMS, RBPMS2, RCAN2, RCC1, RCC2, RCL1, REEP1, RELN, RERG, RESF1, REV3L, REXO2, RFC2, RFC4, RFTN2, RFWD3, RFX2, RGCC, RGL1, RGL3, RGS12, RGS4, RGS8, RHBDD2, RHBDF2, RHOBTB1, RHOBTB2, RHOBTB3, RIF1, RIIAD1, RILPL1, RIMBP2, RIMS1, RIN2, RIPOR1, RMI2, RNASEH2A, RNASEH2B, RNF103, RNF125, RNF144A, RNF146, RNF150, RNF152, RNF187, RNF19A, RNF24, RNF26, ROR1, RPA3, RPF2, RPL10A, RPL13A, RPL17, RPL22L1, RPL36A, RPL39L, RPL9, RPP25, RPS10, RPS26, RPS6KA1, RPS6KA2, RPS6KL1, RPSA, RPSA2, RRAGB, RRAS2, RRM2, RRM2B, RRP12, RRP9, RRS1, RSPO2, RSPO3, RSPO4, RTKN2, RTL5, RTL8B, RTL8C, RTN1, RTN4RL1, RUFY2, RUMY1, RUMY2, RUMY4, RUNDC3A, RUNDC3B, RUSC2, RYR1, S1PR1, S1PR3, SAAL1, SACK1D, SACK1G, SACK1H, SALL1, SALL2, SALL3, SALL4, SAMD10, SAMD14, SAMD5, SAMHD1, SARM1, SAV1, SCAPER, SCD5, SCLY, SCMH1, SCML1, SCN2A, SCN3A, SCN3B, SCN4A, SCN5A, SCNN1A, SCUBE3, SDC3, SDC4, SDIM1, SDK1, SDR42E1, SEC31B, SEL1L3, SEMA3C, SEMA4F, SEMA4G, SEMA6A, SEMA6C, SEMG1, SENP7, SEPHS1, SEPTIN5, SEPTIN6, SERBP1, SERINC1, SERINC5, SERTAD2, SERTAD4, SETBP1, SETD7, SEZ6L, SFRP1, SFXN2, SFXN3, SGCD, SGIP1, SGO1, SH2B3, SH2D3A, SH2D3C, SH3BP5, SH3D19, SH3GLB1, SH3RF3, SHANK1, SHANK3, SHC2, SHC4, SHISA3, SHISA7, SHISAL1, SHISAL2B, SHMT1, SHMT2, SIAE, SIGIRR, SIK2, SINHCAF, SIPA1L2, SIRT2, SIT1, SIX4, SKA1, SKA3, SLC12A5, SLC12A8, SLC13A3, SLC15A3, SLC16A1, SLC16A14, SLC16A5, SLC17A6, SLC17A9, SLC1A2, SLC1A4, SLC1A5, SLC20A1, SLC22A17, SLC22A23, SLC25A13, SLC25A19, SLC25A21, SLC25A5, SLC26A6, SLC27A3, SLC27A6, SLC29A1, SLC29A2, SLC29A3, SLC29A4, SLC2A14, SLC2A3, SLC30A3, SLC30A4, SLC35D2, SLC35F2, SLC38A4, SLC38A5, SLC39A1, SLC39A10, SLC39A14, SLC39A8, SLC3A2, SLC40A1, SLC43A1, SLC43A3, SLC44A1, SLC45A1, SLC46A3, SLC4A11, SLC4A5, SLC5A6, SLC5A7, SLC6A6, SLC7A1, SLC7A2, SLC7A3, SLC7A5, SLC7A8, SLC8A1, SLCO1A2, SLCO4A1, SLCO4C1, SLFN13, SLIRP, SLIT1, SLIT2, SLIT3, SLITRK1, SLITRK5, SLITRK6, SMAD3, SMAD9, SMAGP, SMAP2, SMARCD2, SMARCD3, SMC2, SMC4, SMC6, SMIM29, SMPD1, SMPD3, SMPDL3B, SMS, SMYD2, SNAI2, SNAP25, SNAP91, SNCAIP, SNPH, SNRPB, SNRPD1, SNRPD2, SNRPD3, SNRPN, SNTG2, SNURF, SNX29, SNX32, SNX5, SOBP, SOCS1, SOD3, SOHLH2, SORBS2, SORCS2, SORCS3, SORL1, SOS2, SOX1, SOX13, SOX15, SOX5, SOX6, SOX9, SPA17, SPACA9, SPAG5, SPC24, SPC25, SPEF2, SPIB, SPINT1, SPINT2, SPIRE1, SPMIP5, SPNS2, SPOCK2, SPOCK3, SPON2, SPRY4, SPTBN4, SPTSSB, SRCIN1, SRD5A3, SRGAP1, SRM, SRR, SRSF2, SRSF7, SSBP1, SST, ST14, ST3GAL1, ST3GAL3, ST3GAL5, ST6GAL1, ST8SIA1, ST8SIA2, STARD9, STAT4, STC1, STC2, STEAP1B, STEAP3, STIL, STK26, STK32B, STK40, STMN2, STMN4, STOM, STOX2, STX12, STX1A, STX1B, STX3, STXBP1, STXBP2, STYX, SUCLG2, SUN2, SUSD6, SUV39H1, SV2C, SVOP, SWAP70, SYN1, SYNE1, SYNE4, SYNJ1, SYP, SYT11, SYT4, SYT5, SYT6, TAC1, TACC3, TAF1D, TAF4B, TALDO1, TANC2, TAOK3, TAP1, TAP2, TARS1, TBC1D12, TBC1D19, TBC1D4, TBC1D8, TBC1D9, TBX15, TC2N, TCAF1, TCEAL1, TCEAL7, TCF7L1, TCF7L2, TCN2, TCOF1, TEAD4, TEDC2, TEK, TEKT2, TENM2, TENM4, TENT5A, TENT5B, TERF1, TERF2IP, TERT, TESK1, TESK2, TESMIN, TET1, TET2, TFAM, TFAP4, TFRC, TGFB2, TGS1, THBS3, THBS4, THEMIS2, THOC6, THY1, TICRR, TIMCC, TIMELESS, TIMM13, TIPIN, TJP2, TJP3, TK1, TK2, TKT, TLCD1, TMA16, TMC6, TMCC2, TMCO6, TMEFF2, TMEM121, TMEM125, TMEM132B, TMEM175, TMEM37, TMEM59L, TMEM88, TMEM8B, TMEM91, TMEM92, TMEM97, TMOD2, TMPRSS2, TMSB15B, TMTC2, TMX1, TMX4, TNFAIP1, TNFRSF10A, TNFRSF11A, TNFRSF8, TNFSF11, TNNT1, TNNT2, TNRC18, TOM1L2, TOMM40, TONSL, TOP1MT, TP53, TP53INP2, TPBG, TPCN2, TPPP, TPST2, TRABD2A, TRAF2, TRAF3, TRAIP, TRAPPC9, TRH, TRIB1, TRIM14, TRIM2, TRIM22, TRIM25, TRIM54, TRIM59, TRIM6, TRIM65, TRIM67, TRIM69, TRIM71, TRIM73, TRIM9, TRIML2, TRIO, TRIP13, TRMT1, TRMT9B, TRO, TRPS1, TSHZ1, TSHZ2, TSHZ3, TSPAN11, TSPAN18, TSPAN33, TSPAN6, TSPAN7, TSPOAP1, TSPYL4, TSR1, TSTD1, TTBK1, TTC27, TTC28, TTC3, TTC9B, TTF2, TTK, TTLL1, TTLL11, TTLL12, TTLL3, TUBA1A, TUBA4A, TUBB2A, TUBB4A, TUFM, TULP1, TWIST1, TXLNG, TXNDC12, TXNDC5, TXNIP, TYRO3, TYW3, UBE2J1, UBE2QL1, UCHL3, UCK2, UGP2, UGT3A2, UGT8, ULK2, UMPS, UNC5C, UNC5D, UNC80, UNC93B1, UNG, UPP1, UQCRH, URB2, USO1, USP11, USP28, USP3, USP30, USP44, USP47, USP9X, UTP20, UTP4, VAMP2, VAMP8, VASH1, VASP, VCL, VEGFC, VEGFD, VIL1, VIM, VIPR1, VPS13C, VPS37D, VPS9D1, VRK1, VRK2, VRTN, VSIG10, VSNL1, VSTM2L, VWCE, VWDE, WDHD1, WDR12, WDR13, WDR17, WDR4, WDR43, WDR47, WDR62, WDR74, WDR77, WEE1, WFDC2, WIPF1, WIPF3, WLS, WNT11, WNT5B, WNT8B, WSB1, WWC2, XPA, XRCC2, XRCC5, XRN1, YAF2, YARS1, YARS2, YBX3, YPEL5, ZBED6, ZBTB18, ZBTB20, ZBTB22, ZBTB24, ZBTB3, ZBTB4, ZBTB41, ZBTB7B, ZC2HC1A, ZC3H12A, ZC3HAV1, ZCCHC12, ZDHHC1, ZDHHC11B, ZDHHC12, ZDHHC23, ZEB1, ZFAND3, ZFHX3, ZFHX4, ZFP30, ZFP36L1, ZFP42, ZFPM2, ZGRF1, ZHX1, ZHX3, ZIC1, ZIC4, ZKSCAN1, ZMAT1, ZMIZ1, ZMYND11, ZNF101, ZNF107, ZNF114, ZNF121, ZNF148, ZNF202, ZNF208, ZNF215, ZNF248, ZNF25, ZNF250, ZNF251, ZNF257, ZNF267, ZNF285, ZNF319, ZNF331, ZNF333, ZNF337, ZNF428, ZNF431, ZNF432, ZNF436, ZNF441, ZNF446, ZNF467, ZNF471, ZNF491, ZNF497, ZNF503, ZNF516, ZNF521, ZNF525, ZNF536, ZNF544, ZNF551, ZNF555, ZNF560, ZNF580, ZNF583, ZNF584, ZNF587B, ZNF589, ZNF624, ZNF641, ZNF649, ZNF688, ZNF695, ZNF703, ZNF704, ZNF711, ZNF713, ZNF724, ZNF728, ZNF732, ZNF800, ZNF804A, ZNF821, ZNF83, ZNF850, ZNF853, ZNF860, ZNF862, ZNF90, ZNF93, ZSCAN10, ZSWIM6, ZSWIM8, ZWILCH, ZWINT
